Source: Rummagene, which extracts columns of genes from supplementary tables. Genes are given as human symbols even where the study used another organism, and not in the table's order.

Genes (20): UBE4B, NAP1L5, ZNF326, FYTTD1, TOGARAM1, FOXO3, ALCAM, ATP1B1, TSC22D2, GPM6A, STK38L, MAP2K4, CDK8, PHYHIPL, AKAP11, PCDH19, LAMP1, GRIA2, PARD3B, MAP3K1
Column: mps-04-00005.nxml--Gene
Caption: related to mitogen activated protein kinase canonical pathways (MAPK), in particular MAP2K4 and MAP3K1 (**Table 5**)  Canonical pathways associated with top 20 hsa-miR-21-3p target genes. Canonical pathways identified via Ingenuity Pathway Analysis for the top 20 gene targets of hsa-miR-21-3p are reportedMAP2K4, MAP3K1GRIA2MAP3K1MAP2K4FOXO3CDK8, MAP2K4

Paper: PMC7838776
